Paper: PMC6240406
Source: Rummagene, which extracts columns of genes from supplementary tables. Genes are given as human symbols even where the study used another organism, and not in the table's order.

Column: v1.xml-Table_1-Gene
Genes (5): LOXL1, LOXL3, LOXL2, LOX, LOXL4
